Paper: PMC11866545
Source: Rummagene, which extracts columns of genes from supplementary tables. Genes are given as human symbols even where the study used another organism, and not in the table's order.

Column: mmc1.pdf-6-Unnamed_2; mmc6.pdf-55-Unnamed_2
Genes (22): CD247, CD27, CD28, CD3D, CD3E, CD3G, CD4, CD5, CD6, CD70, CD96, CTLA4, DPP4, FOXP3, ICOS, IL2RA, IL2RB, LCK, LTB, SH2D1A, TRAT1, ZAP70

Column: mmc1.pdf-6-Unnamed_4; mmc6.pdf-55-Unnamed_4
Genes (22): ANXA2, AQP3, CCR7, CTLA4, CXCR6, FOXP3, ID3, IFI6, IFIT3, IL2RA, LGALS3, MAF, MAL, PDZD8, PSAT1, SELL, SOCS1, STAT1, TIGIT, TNFRSF18, TNFRSF4, WARS1

Column: mmc1.pdf-6-Unnamed_6; mmc6.pdf-55-Unnamed_6
Genes (16): BTLA, CCL20, CCL22, CD276, CXCL5, CXCR3, ENTPD1, FOXA1, IL10, LAG3, LRRC32, PDCD1, STAT4, TNF, TNFRSF4, TNFRSF9

Column: mmc1.pdf-6-Unnamed_8; mmc6.pdf-55-Unnamed_8
Genes (17): BTLA, CD226, CD27, CD274, CD28, CD40LG, CD80, CEACAM1, CTLA4, ENTPD1, HAVCR2, LAG3, TIGIT, TNFRSF18, TNFRSF4, TNFRSF9, TNFSF8

Column: mmc1.pdf-6-Unnamed_10; mmc6.pdf-55-Unnamed_10
Genes (28): CD200R1, CD244, CD27, CD28, CD40LG, CD44, CD70, CD80, CD86, CTLA4, HAVCR2, ICOS, IDO2, LAG3, LAIR1, LGALS9, PDCD1, TIGIT, TMIGD2, TNFRSF14, TNFRSF18, TNFRSF25, TNFRSF4, TNFRSF8, TNFRSF9, TNFSF14, TNFSF4, VSIR

Column: mmc1.pdf-6-Unnamed_12; mmc6.pdf-55-Unnamed_12
Genes (25): CD34, CD72, CTLA4, FOXP3, GADD45B, GEM, IL33R, IL9R, MADCAM1, MYH10, NCF2, RCSD1, RYR1, SELE, SELP, SFRP1, SIT1, TGFB1, TIGIT, TLR10, TLR2, TLR7, TLR8, TRAF1, WIPF1

Column: mmc4.xlsx-Feuil1-https_doi_org_10_1038_s41467-020-16164-1
Genes (243): ABRACL, ACP5, ACTB, ACTG1, ADGRE5, ALDOA, ALOX5AP, ANXA5, APOBEC3C, APOBEC3G, APOBEC3H, APOE, ARHGDIB, ARPC1B, ARPC2, ARPC3, ATP1B3, ATP5F1C, ATP5F1E, ATP5MC3, ATP5MG, ATP5PF, BIRC3, BLOC1S1, BST2, BTG1, BTG3, CALM2, CAPG, CAPZB, CCL3, CCL4, CCL4L2, CCL5, CCND2, CD2, CD27, CD3D, CD44, CD52, CD63, CD69, CD7, CD74, CD82, CD8A, CD96, CFL1, CHCHD2, CKLF, CLEC2B, CLIC1, CORO1A, COTL1, COX5A, COX6A1, COX6C, COX7A2, COX7B, COX8A, COXFA4, CREM, CRIP1, CTLA4, CTSC, CTSD, CXCL13, CXCR3, CXCR4, CXCR6, CYCS, CYTIP, DBI, DDIT4, DNAJA1, DNAJB6, DNPH1, DRAP1, DUSP10, DUSP2, DUSP4, DYNLL1, ELF1, EML4, ENO1, ENTPD1, EPSTI1, EVL, EZR, FABP5, FAM177A1, FKBP1A, FYB1, G3BP2, GAPDH, GYPC, GZMA, GZMB, GZMH, H2AZ1, HAVCR2, HERPUD1, HLA-A, HLA-DMA, HLA-DPA1, HLA-DPB1, HLA-DQA1, HLA-DQB1, HLA-DRA, HLA-DRB1, HMGB1, HMGN1, HNRNPA3, ICOS, ID2, IDH2, IFI16, IFI27L2, IFI6, IFNG, IL2RB, ISG15, ISG20, ITGA1, ITGAE, ITM2A, ITM2C, JAML, JMJD6, JPT1, JUNB, JUND, KLRC1, KRT86, LAG3, LCK, LDHA, LDLRAD4, LEPROTL1, LGALS1, LGALS3, LSP1, LY6E, LYST, MCL1, MRPS6, MYL12B, MYL6, NAMPT, NCOR2, NDUFB8, NDUFS5, NEDD8, NOP10, NR4A2, OASL, OXNAD1, PARK7, PDCD1, PDE4D, PGAM1, PGK1, PHLDA1, PHPT1, PKM, PLP2, PMAIP1, POMP, PRDX1, PRDX5, PSMA1, PSMA4, PSMA7, PSMB3, PSMB8, PSMB9, PSMD8, PSME1, PSME2, PTMS, PTPN22, PTTG1, RAB27A, RABAC1, RAN, RBM8A, RBPJ, REEP5, REL, RGCC, RGS1, RGS10, RGS2, RHOA, RHOH, RUNX3, S100A11, S100A6, SAMSN1, SAT1, SDCBP, SELENOK, SERBP1, SH3BGRL3, SIRPG, SIT1, SLC25A5, SOD1, SRGN, SRP14, SRSF2, SRSF7, STK17A, STK17B, SUB1, SUMO2, SUSD3, TANK, TAP1, TBCD, TENT5C, TIGIT, TMEM14C, TMSB4X, TNFAIP3, TNFRSF9, TPI1, TSPO, TUBA4A, TXN, TYMP, UBC, UBE2D3, UBE2L3, UBE2L6, UBL5, VDAC1, VIM, YPEL5, ZFP36, ZFP36L2, ZNF331, ZNF683

Column: mmc4.xlsx-Feuil1-https_doi_org_10_1038_s41598-023-40662-z
Genes (29): ANGPTL7, B3GALT2, CHIA, DNAH7, F2, FGA, FGF12, FOSL1, FURIN, GJB3, HAL, HLA-DOB, HLA-DRA, HMGA2, IGF2BP1, IGFBP1, INHA, INSL4, KLK11, KRT6A, KRT81, L1CAM, PGC, PZP, S100P, SCGB3A2, SMOC1, TFF1, UPK1B

Column: mmc4.xlsx-Feuil1-https_doi_org_10_1038_s41591-018-0045-3
Genes (81): ACP5, ANXA5, APOBEC3C, ATP6V1C2, BST2, CCL3, CCND2, CD27, CD38, CD63, CD7, CD82, CDK2AP2, CKS2, COTL1, COX5A, CTLA4, CTSD, CXCL13, CXCR6, DDIT4, DNPH1, DUSP4, DYNLL1, ENTPD1, FABP5, FASLG, FKBP1A, GALM, GPR25, GZMB, HAVCR2, HLA-DRA, HLA-DRB5, HMGN1, IDH2, IFI35, IFNG, IGFLR1, ISG15, ITGAE, ITM2A, KRT81, KRT86, LAG3, LAYN, MYO7A, NDFIP2, PARK7, PDCD1, PDIA6, PHLDA1, PRDX3, PRDX5, PSMB3, PSMC3, PSMD4, PSMD8, PTTG1, RAB27A, RANBP1, RBPJ, RGS1, RGS2, SAMSN1, SARDH, SIRPG, SIT1, SNAP47, SNRPB, STMN1, SYNGR2, TIGIT, TNFRSF18, TNFRSF1B, TNFRSF9, TNIP3, TOX, TPI1, UBE2L6, VCAM1

Column: mmc4.xlsx-Feuil1-https_doi_org_10_1016_j_cell_2017_05_035
Genes (76): ACP5, ADGRG1, AFAP1L2, AKAP5, BST2, CCL3, CCND2, CD27, CD2BP2, CD38, CD63, CHST12, CREM, CSF1, CTLA4, CTSD, CXCL13, CXCR6, DUSP4, ENTPD1, FKBP1A, FUT8, GALM, GZMB, HAVCR2, HLA-DMA, HLA-DRA, HMGN3, ICOS, ID3, IFI35, IFNG, IGFLR1, IL2RB, ITGAE, ITM2A, LAG3, LAYN, LYST, MS4A6A, MTHFD1, MTHFD2, MYO1E, MYO7A, NAB1, NDFIP2, PARK7, PDCD1, PHLDA1, PKM, PRDM1, PRDX5, PRF1, PRKAR1A, RAB27A, RALGDS, RGS1, RGS2, SARDH, SIRPG, SNAP47, SNX9, STAT3, SYNGR2, TIGIT, TNFRSF1B, TNFRSF9, TOX, TPI1, TRAFD1, UBE2F, VAPA, VCAM1, WARS1, WHRN, YARS1

Column: mmc4.xlsx-Feuil1-https_doi_org_10_1159_000515305
Genes (9): CCL5, CD244, CSF3R, CXCL13, CXCL9, CYBB, KLRK1, LAG3, MSR1

Column: mmc4.xlsx-Feuil1-https_doi_org_10_1016_j_ebiom_2022_104207
Genes (40): AXIN2, B2M, BTK, CBL, CCR7, CD79B, CDH11, CR1, DCC, DDB2, EML4, ERG, HLA-A, HLA-B, IKZF3, IL7R, IRF1, IRF4, JAK1, LATS2, LOX, LTB, MET, MSI2, MYH11, NFKBIE, P2RY8, PCDH17, PDGFRB, PRF1, PRKD2, RBM10, SFMBT2, SP140, STAT6, TCF4, TLL1, WAS, ZEB1, ZNF521

Column: mmc4.xlsx-Feuil1-https_10_1172_jci_insight_153963
Genes (25): ALOX5AP, BST2, CCL3, CD82, CXCL13, ENTPD1, GNLY, GZMB, HAVCR2, HLA-DQA2, HLA-DRA, HLA-DRB1, HLA-DRB5, IFI27, IFI44, IFI44L, IFI6, IFIT3, IFITM3, ISG15, KRT86, LY6E, MX1, OAS1, PRF1

Column: mmc4.xlsx-Feuil1-https_doi_org_10_1016_j_immuni_2022_10_002
Genes (7): BTLA, CD274, CTLA4, LAG3, PDCD1, PDCD1LG2, TIGIT

Column: mmc4.xlsx-Feuil1-https_doi_org_10_18632_aging_204830
Genes (22): CD14, CD2, CD3D, CST3, CTSB, DNAJB1, FCGRT, FTH1, FTL, GPX1, GRN, GZMA, IER3, IFITM3, ITM2A, LYZ, NCOR2, NPC2, PSAP, SAT1, STAT1, TIMP1
